Paper: PMC6224233
Gene lists read by software from the paper's tables and supplementary files (Rummagene). Names were converted to human gene symbols, whatever the organism studied; row order is not kept.

Column: aging-10-101589-s007.xlsx-工作表1-Unnamed_1
Caption: - 3′. The sequences of other primers used in this study are shown in **Table S7**
Genes (32): SMAD3 HDAC1 CDC42 PAK2 RAC3 STAT3 CDK8 PDGFRB PAK1 MAPK8 GAPDH SUMO1 HRAS YES1 SP1 BCL2 HIF1A MAPK3 HDAC9 MAPK1 NFKBIA NFKB1 YWHAZ ACTA1 KAT2B GNAI1 PRKCD ITGB1 CDK5 UBE2D1 KIT PPP2CA

Column: aging-10-101589-s006.xlsx-工作表1-Table_S6_GenAge_enrichment_analyses_of_identified_co-expressed_PPI_modules
Caption: < 0.001 and module 16 (OR = 13.1, 95% CI: 2.35-73.53, p = 0.019) (**Table S6**)
Genes (35): PDGFRB PRKCD MAP3K5 BCL2 YWHAZ TXN IGF1 PPP1CA CDC42 FOXO4 PDGFRA EGR1 SOCS2 HRAS CDKN1A PTK2B FGFR1 MAPK3 LRP2 HIF1A HDAC1 HTRA2 NFKB1 NFKBIA SP1 SUMO1 PTK2 CNR1 STAT3 GSR INSR MAPK8 PIN1 BRCA1 CLU

Column: aging-10-101589-s002.xlsx-工作表1-Unnamed_0
Caption: five microarray datasets. A complete list of the differentially expressed genes is provided in **Table S2**
Genes (1255): SULT4A1 PON2 PCLO ARHGEF10 CLSTN3 HLA-A MVP PTGER3 SUCLG2 TSPYL2 LMTK1 ACTN4 NR2C1 BGN FRMPD4 NRXN3 PTPRK PLK2 HCLS1 FAM13A TLE4 MAPRE2 OGDH CDH19 HMGB2 UBE2E3 MYLK MYO1E PTPRR CAST GNAI1 FAM114A1 SERPINB1 PADI2 REEP5 EXTL1 AKAP5 HOMER1 TSC22D4 EVI2A CBR1 AHCYL1 KANK1 ATP5PF TNFRSF21 PLLP ANXA3 N4BP2L1 RPL39L DPYSL4 DNAJB5 CDC6 YES1 IGSF3 DDX10 ANXA2 CRYAB ADRA2A GPR17 PDE6D MAP7 GINS1 RAB31 WNT7A RFC3 TMED3 CHML IL12RB2 DDIT4 MED8 AKAP1 PKD2 WFS1 TMEM123 PIN1 SYNGR3 LAMB1 MRPS12 UNG PPP2R5C DGKE CDK17 PLCB1 GNG4 PLEKHG3 PIP5K1B RHOBTB3 CUX2 AASDHPPT CUL9 ST18 NCAM2 SRRM1 PSME3 CLASRP PMP22 AQP4 CDK5 KAT6A PRKCI MTRR ARHGAP19 RRAS EFNA1 UBE2K BBOX1 DTNA TUBB2A PCDH8 CLEC2B UBE2D1 EPM2AIP1 NUDT21 NEK1 AMOTL2 FNBP1 SORBS3 RYK RELN ULK2 GOSR2 CDC42EP1 SPON1 SPAG7 CPNE6 CDK5R2 GRK5 FAM110B ACAT2 SFI1 UBE2D2 EMX2 MTMR11 VCAN GAB2 TFEB MYL12B MRPL28 BTBD3 ZC3HAV1 PITPNB GLRX3 C1orf216 RO60 NAB1 CYRIA ZYX TAF11 LMAN1 PSTPIP1 SVEP1 ETV5 SERINC3 CCND3 DOK5 ALDH1L1 KCNA6 PRKCZ ARPC5 GLRA2 RNF14 RNFT2 SERINC5 GRK4 OSMR LPL BNIP2 C2CD2 S100A11 CD200 FGF12 PTPN13 HLF ARMCX2 VIM SEMA4D TNN AP3S1 CAMKK2 UPP1 LRP2 NDUFB5 RHOQ CD22 FGFR3 FOXK2 TRPC3 CACNA1H KCNK2 SYPL1 TCFL5 HSDL2 CFI CHL1 TOB1 DLG3 ITGB1 PHKA2 GHITM RABGAP1 MOG ACVR2A CD74 TMEM47 ITGB1BP1 TTC9 LITAF CBS SLBP MYO6 BMPR1B ARL2 HEPH PXDC1 HSD11B1 TM7SF2 RBL2 ACSL4 MYO10 ID4 CLOCK ANP32B TMEM158 BMP4 BUD31 PRKD3 DDHD2 TCF12 MT1H ZBTB20 SEC14L5 NFATC3 SLC36A1 FCGR2A NOAZFP ADAMTS3 TIPARP MDH2 RPGR HLA-DPA1 ABCC9 PPP4R1 RNF11 TUSC3 G3BP1 MAGI1 ATP6V0D1 GRM1 SIKE1 ATRN GYG1 PLXDC1 SRPX FAM131A COPS5 GEM SCAF11 KCNS3 NR3C2 RAD23B SWAP70 KCNK1 TBPL1 NKTR SLCO2A1 SLC25A4 TRA2A CAPG XYLT1 DDR2 IDH3B CAP2 PTK2 DNAJC13 WSB1 HPCA HEBP2 FLRT1 HIVEP2 INPP4A COQ7 ADD2 TJP2 KIT PRKCD CAMSAP1 ZNF652 TRIB2 IZUMO4 SSX2IP PSMD7 TBC1D9 SMARCD2 MLC1 FDX1 CDK20 TUBA4A STMN2 STOM LDB2 ARPC3 LRRTM2 GRP HRAS CCKBR ABCA1 PARP4 NPC1 KITLG AQP1 SPA17 BCL11A B4GALT6 NELL2 TSPO CPNE3 SMARCC1 JAKMIP1 PYGB DOCK1 DNAJA1 ADRA1D SOCS7 FHL2 CCK CEP350 PDCD2 SLC31A2 PLEKHB1 ACOT8 GAD1 PMM1 HSPBP1 NDUFA9 PTGIS AZGP1 PIP4K2A CAPN5 CLIC4 MT1X TOR1A FGFR1 PECAM1 VWF SP1 RYR3 ALDH2 CA2 CDK5R1 ZNF711 HDAC9 KLKB1 GPATCH8 PPP1R1A ENPP2 NIPSNAP1 EFEMP1 SLC1A6 SFRP1 THOC1 S100A9 RIT2 ATP5PB ZNF804A TRIAP1 CRHR1 ITGAV SORBS1 PSMD8 STAG2 PRELP ATP5MC3 BCAS1 MT2A ERP29 SEMA4F KCNV1 LIFR ZNF292 SNAP23 RAB40B HSPB3 HOPX PAK1 KCNA4 TLR2 RHOG ZNF189 HYAL3 PURA GRIN2B PLXNB2 H2BC12 MMD SPEF1 ITPKA CLCN4 RXRA DGUOK WDR77 NAALAD2 ATP9B SELENBP1 PIM2 ADIPOR2 PLEKHB2 AZIN1 KIF5B ZNF217 LGALS3BP DCK STAT3 CDH13 DNAJB2 KCNN1 NNAT RAB40C VEZF1 NFKBIA SLC6A8 SRI GLUL PLXDC2 HSPA2 LPIN1 CXCL12 PLOD2 NDUFB6 PDK3 FGF9 FERMT2 CDK16 SPAG6 USP12 SREBF1 CAPN2 WASF2 ACTL6A ZHX3 RTN1 GMPR JUP TUBB3 TPGS2 ROS1 TRIM22 ANXA4 HMGCR NTSR2 HCCS EPCAM SLC16A2 PDE8B SUCLA2 ITPRID2 DDX49 MEF2D SEZ6L QKI RPS6KA2 IFNGR1 SNRNP70 NELL1 PTK2B IFITM3 KLK6 MT1E CEBPD HSD17B4 SPP1 PTGES NDP BAZ2B EXTL3 GNA12 SCARB2 MAPK8 P2RY14 CD163 DNM2 ATP6V1G2 GGCT GAD2 CHSY1 CFH DIO2 NPPA GSR AHNAK RAB3A COQ2 VHL B9D1 JCAD DCAF11 TIMP3 ST8SIA4 IL13RA2 PPP2R5E DHRS3 TCF7L2 GALNT1 PLAAT3 EMP3 BAIAP3 RPH3A YWHAZ RAB36 HDAC1 TRAF3IP2 MYO5A PNRC1 UQCRFS1 NRGN LIG4 OFD1 SERPINA3 ZNF146 PAICS RNF114 PCF11 RAP1GDS1 THSD7A RASGRP1 FOXO4 SERPINF1 ATP5F1A EPHA4 COX8A GNG12 MDN1 LDB3 DUSP7 LSM3 MAL CTNNAL1 KCNG1 ALDH6A1 DLC1 PLD3 EHBP1 YAP1 PTGDS PPP1CA CDC40 MAN2A1 H1-2 INSIG2 SUN2 IFT88 FZD7 NCALD TRIB1 IFI16 FBN1 POLB PHF14 PRPS2 ATP2C1 RASL10A ALDH9A1 SYMPK DCTN5 ACACB TXN HADHB TOX3 PCBP4 MRPL3 COL21A1 PCDH7 SDHB RRBP1 CRYM SRRM2 PTPRN2 SSPN CCNG2 CD83 MGLL TDRD3 KIF3B PWP1 PTPRT PTPN3 FAM193A CNTRL PEX5 GLCE VPS26C FAM107A RAB35 NUPR1 PLCE1 KTN1 KCNQ2 RAB6B CHD1 ACOT7 BCL2 SASH1 EML3 EDN3 PDE8A PRUNE2 ANXA5 HTRA2 PLAAT4 TNFRSF11A PITPNA GUCY1A2 UBE2G1 TANC2 VTI1B TNPO1 SLC8A2 FGF1 FXYD1 CTSH CCNC STK35 TEP1 NEK7 CGREF1 SEC61G PLD1 NXPH2 EIF4E2 TXNIP BTG1 MAP4K4 SETX AGGF1 HLA-E HRK TUBA1A AGFG2 CALCOCO2 ST8SIA5 ATP2B2 PCMT1 EPHA5 ST8SIA3 SHANK2 TOB2 SOX15 PPM1E SRGN PHACTR4 CXADR CASK BCAR3 ACP1 NACC2 PGM3 CNTN6 C5 CHRNA4 NEK2 CACNA1G MAP2 STX1A ERC2 AFF1 SMG6 ZCCHC24 DENND5A TIMP1 YAF2 NPY5R CACNG3 SGK1 MYO9B AGPAT1 NMU LMTK2 SYNJ2 MLF1 ATXN7 PDLIM4 PRRG1 PDIA2 ANXA6 ENOX2 GNG5 SMAD3 SLC9A7 BZW1 GAL ARHGAP44 RBPJ ISLR NDUFS4 CHI3L1 RPS6 FCER1G EFR3B CLIC1 DAAM2 CDK8 ENSA PLA2G5 SLN PAN2 ARPC2 LMO4 CLDND1 TNKS MXI1 SNUPN CETN3 TF CCT2 FAM20B HCRTR1 SERPINB9 CD9 ITGB8 DLGAP1 ADD3 UBE2N UBR5 TPM3 TSFM RAMP1 ZNHIT3 KCNK3 CALB2 GDE1 TRIM52 NUP188 KCNF1 VSIG4 USP14 VAMP3 DDX17 EPHA3 FECH PLCL2 EVI2B CD44 FBXL2 CACNA1S TGFB3 ATXN10 SLIT2 ITSN2 PDK4 SIAH2 CPM ALDH7A1 MYT1L SRD5A1 CPOX FCGBP PLEKHM2 RND1 MT1F FRMD4B SLC25A14 OGG1 ETV4 SGSH EFS TATDN2 GABRA5 KCNN3 AGT MAPK1 TBL1X VLDLR LGMN OLFM1 DGKB HAPLN1 IFITM2 MAN1A1 ERCC1 CDH8 ASCC2 ACTA1 PLP2 PHGDH SUB1 RPS6KA3 SLC7A2 CBR3 GPRC5B TMEM63A PLCB4 RAD1 DDAH2 METTL13 VIP PDGFRB RIMS1 MAP3K5 HSF4 GAB1 SELENOW MEF2C PLIN3 CRH MAPK3 SDC2 MYOF NDN CNR1 FRYL SLC22A5 ATP6V0E1 FGFR2 SPR KAZALD1 PHF1 GABRD MEST PRKCB AEBP1 MAPRE1 KCNJ6 PSMB6 EXPH5 MN1 PLXNB1 SLC25A44 PDLIM5 ALAD ROM1 WWTR1 TRIP10 DENND2B EXOC6B RDX FNBP4 VGF TOM1L1 SYT17 PLOD3 KIF13B ASS1 RFX4 SEPHS2 COL4A5 CALU NUP160 INSR GNAL BBX AATF NRXN1 CCND2 CAMK1 ARHGEF6 CDC42EP3 NPC2 PC SLC7A11 CRTAP DUSP14 CALB1 SRPK1 LRIG1 ABCA8 ASPH DR1 RARB RBM6 CA5B CA7 EGR2 RBBP8 EPHB3 ACO1 TNFRSF1A HIP1R DUSP6 CX3CL1 PNOC PPP1R11 FAM53B MCAT HPS5 SLC35D2 FAM32A FAH ITGA8 GUCA1A SMC1A CSRNP2 NCKIPSD ANXA1 RAB27A HTR2A TM9SF2 SLC29A1 LYPLA1 ADCYAP1 SLCO3A1 GUK1 RAB27B PSMA5 ATP6AP2 EGR3 BRCA1 SOX10 PKN1 BRWD1 SMOX PPEF1 PAK2 ATAD2B CBFB KCNJ9 EMP2 MAD2L1BP HIF1A NOL4 DYRK2 YTHDC1 TULP3 CSRP1 TNFRSF10B PCBD1 GNB5 CNP SNRPB HMOX2 RAPGEF3 PTPN21 ASCL1 REEP1 SLC25A1 KIF1C SCAI RAC3 GOLIM4 TJP1 NFKBIE ANKRD6 ENTPD2 ING2 PLXND1 CILK1 PLS1 KIAA0930 SERPINB2 PLSCR1 EML2 RAP2B NEK9 KCND2 ETF1 PANK3 NPTN XPC PLTP TPBG FDPS TPD52L1 CACNB4 ELF2 TAC1 NHP2 XPO7 PROM1 ACADVL B4GALT3 HTRA1 HS3ST1 VDAC1 MCF2L2 PENK GJA1 RIMBP2 ABCA2 SCG5 CAMK4 MYO1B MCM7 ACSL1 TPP1 RNASE1 BRD1 NOP16 CAPZA2 MACF1 CDKN1A FCGRT CDH12 LIPE ATP6V0B ARL4C MAN2A2 PTPN4 CD14 FBLN2 NEK3 RPS6KA5 ITM2A SOCS2 MACIR DLAT DRD1 DBI GATAD1 CYP26A1 NUP214 TXNL4A IFITM1 GABBR2 DCAF7 NOTCH2 CLU NT5C2 ATP10D RHOBTB2 ERBB3 TUSC2 ARHGEF9 CRMP1 ISCA1 PTPRO SNX3 CYTH3 IRF2 P2RX5 NHERF1 ZNF423 SLC30A3 TUBG1 STK25 ITGB4 PRKG2 CACNB3 SAFB2 SDC4 SOX9 LIMK2 COX5A RNF13 LMO7 SLC35B1 NDUFB3 DDX27 GNA13 SLITRK3 ZFYVE26 PKIG MTM1 MICAL3 SNX4 SLIT1 TGFBR1 IGF1 GRIK1 ARL4D CACNB2 RGS4 MAPK8IP1 SAMD14 ELF1 TGM2 EZR ADCY1 IQGAP1 LRPAP1 RFK ETV1 GFAP FABP3 DACH1 CSNK2A1 FKBP5 MRPL33 RYR1 YTHDF3 AP1S1 TNFAIP1 PANX1 MPPED2 MAOB RAB33A ITPKB GRM5 NAV3 ADAM23 VAMP1 BMAL1 EPHB2 SQLE PDHB CCT4 TMCC2 RASGRF1 SLC46A3 ASPHD1 SCG2 S100A8 GPC4 OXCT1 SLC14A1 CYCS SUMO1 PAIP2B LAMP2 CACNB1 MT1G TGFBR3 PBXIP1 CLMN TIMM17A DNAJB4 GRIK3 SEMA6A ZFP36L1 DPY19L4 ZBTB16 HSPB1 ID3 CRHBP KIF2A ARG2 ANGPT2 WSB2 TYMS PDE2A TNFRSF11B UROS TUBGCP4 PLEC PRKCG CAPN3 WASHC4 FGF2 TACC1 ASPA IQCK NUMA1 DST GPM6A RASSF2 ZRSR2 R3HCC1 CCNA1 DCLK1 APOD GPM6B NFE2L2 DCTN3 GABRB3 BAD PIK3C2G RND2 CHST3 PLP1 LRRC32 SLC25A46 NXT2 KCNS1 MRPL9 TRANK1 BAZ1A ASNS EDNRA BDNF HIPK2 MAP2K6 MAG CLK1 TP53BP2 ARPP19 MOBP RNF2 CYP2J2 MGST2 PDGFRA FLNB EFHD1 RGS6 EGR1 SLC30A9 DUSP3 ILRUN RAB3B B3GALNT1 ENC1 KAT2B PTHLH TST ABI2 EEF1D ENTPD3 AHCTF1 PLD2 KCNJ3 NTNG1 PPP2CA CACNA2D1 ST13 FANCL RALGDS PTPRN FGF13 KIF21B METAP1 BCHE ADAM22 NFKB1 ZNF91 OAZ1 KLHDC3 CCDC69 CP SMAD5 NEBL HLA-DMA CTNNA1 CIZ1 GRM2 CDK18 SLC13A3 UST TLE2 ACTN2 SEC23IP SLC25A11 RGS14 SLC7A8 GSN RPS4X LRP10 KHK RBP4 MED12 GRIA1 HLA-DMB HSPA13 SSBP2 TMEM8B SUPT4H1 RAB13 HMGN3 HMGCS1 USP10 NPM3 CDC7 ADCY7 CDC42 QDPR LAPTM4A PAX6 CRIP2 LPAR1 EPHX1

Column: aging-10-101589-s004.xlsx-node_table_csv-Unnamed_0
Caption: were downregulated in the older group as compared to the younger group (Figure 5, **Table S4**)
Genes (372): RASSF2 TLE4 BMPR1B USP14 MED8 PPP1CA RBPJ UBE2G1 RRAS SMARCD2 VLDLR PAK1 LMO4 TLE2 TMEM8B ZNF217 PTPN21 CDK5R1 ARL2 BMP4 ADRA1D KIF5B UBE2E3 MAGI1 EDN3 SHANK2 CCT2 ATP6V0E1 DR1 ASCL1 SMARCC1 RPS6KA3 ADCY1 KAT2B PPP2CA TYMS DUSP6 HDAC1 ABCA1 CCNA1 GNA13 EGR1 CCND2 SOCS2 BRD1 UBE2D1 PLK2 TP53BP2 RHOBTB2 CACNA1S DUSP3 ARHGEF6 EPHA3 TCF12 MAPK1 PIN1 PLXND1 PSMD8 PLCB1 SFI1 RYR1 MEF2C TACC1 PRKCZ RNF11 GUCY1A2 FGFR1 RHOG BAD LRPAP1 SDC2 MEF2D NFKBIA RGS6 PTK2 RNF2 NEK2 GNB5 TEP1 STAT3 TUBB2A RPS4X CTNNA1 PRKCG PTPRO SLIT2 ITGB1BP1 RND2 ACTA1 CACNB1 COX5A PTPN13 ACTL6A MVP PRKG2 INSR LPAR1 ERBB3 CAST VWF CDK5R2 ITGB8 CDC7 CHD1 YES1 EDNRA LDB2 IRF2 COPS5 CSNK2A1 CCNG2 GAB2 TGFBR1 LIMK2 CACNA1G MYO6 SSBP2 PLTP PTPRR CDC42EP1 CAPN2 LRP2 GRM5 NMU SORBS1 SP1 MAP2K6 CDK16 PPP2R5E CASK ETV1 ITSN2 EXPH5 GSR SMAD5 GEM LDB3 DNM2 RAD1 ANXA4 AQP4 SNAP23 HIP1R RND1 NUP214 CD44 HIPK2 H2BC12 RAC3 TUBGCP4 VAMP1 TUBA4A AKAP5 EFNA1 GRIA1 RPGR CAP2 CACNB2 DOCK1 NTSR2 RASGRP1 PPP2R5C FGF9 RAB27A PRKCB FGFR2 TGFBR3 TXN CACNB4 TLR2 ERC2 GMPR ANGPT2 FLNB UBE2D2 HRK MRPS12 UBE2K UBR5 CDK5 CETN3 RAB3A PTPRT ITGB4 HTRA2 HTR2A NFKBIE EPHA5 RPH3A TJP1 TNKS ITGB1 RAB27B RGS4 CAPN3 PDE6D ATP6AP2 PIP4K2A CEBPD SOX9 SPP1 RPS6KA2 PIK3C2G CDK8 XPO7 CACNA2D1 YWHAZ GNA12 CCNC LMTK2 ING2 PSMD7 PLEC ATP6V0D1 PRKCD SDC4 CCKBR DDIT4 CD14 NPY5R MAPK8 SOX10 EGR2 AHNAK SIAH2 YAP1 PLXNB1 FGFR3 STX1A MYL12B WSB1 MED12 NAB1 NFATC3 ITGAV GNAI1 HIF1A SGK1 PLXNB2 ETF1 CCND3 RGS14 MYO9B ACTN2 VTI1B EPHB2 RIMS1 HRAS MAP3K5 PSMB6 PAK2 TUBA1A HDAC9 PURA UBE2N ENPP2 CLU RALGDS ADRA2A RAB13 TUBG1 DUSP7 EPHA4 TGFB3 MYO5A EPHB3 ANXA3 TJP2 RASGRF1 TBL1X GNG4 PSMA5 IQGAP1 SYNJ2 HCRTR1 PSTPIP1 BNIP2 CDC42EP3 PTGER3 VAMP3 CD9 WWTR1 PRKCI CDC6 RPS6 GSN NFKB1 KIF2A PAX6 ZBTB16 VHL TGM2 PSME3 MCM7 TCF7L2 KAT6A LMTK1 AMOTL2 AGT GAB1 CACNA1H RBL2 PDE2A CCK NHERF1 KIF1C PTK2B MAPK8IP1 RDX FGF1 DIO2 ACTN4 CACNB3 BCL2 CCT4 RHOQ STK25 SMAD3 FGF2 PKN1 LPIN1 PDGFRA ANXA2 TPM3 MAPRE1 QKI RFC3 GNG5 SDHB MAPK3 CDKN1A SUMO1 GINS1 UQCRFS1 STMN2 ITGA8 RBBP8 AKAP1 RAB3B ACVR2A HSPB1 FNBP1 JUP PLD2 CNR1 PDGFRB BRCA1 ZYX CDC42 PARP4 PIP5K1B SEMA4D SIKE1 GJA1 EZR NOTCH2 CYCS IGF1 GRM1 MYLK KIT MLC1 RELN BCL11A TRIP10 KITLG ADCY7 SSX2IP HOMER1 ARHGAP44 FOXO4 DCAF11

Column: aging-10-101589-s001.xlsx-工作表1-Unnamed_0
Caption: and RHOBTB3 were significantly associated with age among the five datasets (Figure 1 and **Table S1**)
Genes (7): VCAN MMD LPL ANXA4 ATP2B2 OLFM1 RHOBTB3
